Paper: PMC5629255
Source: Rummagene, which extracts columns of genes from supplementary tables. Genes are given as human symbols even where the study used another organism, and not in the table's order.

Column: 41598_2017_13082_MOESM1_ESM.docx-4-ID
Caption: mRNA expression of APOBEC**3**  Supplementary Information
Genes (6): APOBEC3A, APOBEC3B, APOBEC3C, APOBEC3D, APOBEC3F, APOBEC3G
